Paper: PMC13613620
Gene lists read by software from the paper's tables and supplementary files (Rummagene). Names were converted to human gene symbols, whatever the organism studied; row order is not kept.

Column: 12916_2026_5039_MOESM1_ESM.docx-0-Antibodies
Genes (10): CALN1, DCX, MAP2, MBP, NKX2-1, OLIG2, PAX6, POU5F1, S100B, SST

Column: 12916_2026_5039_MOESM3_ESM.xlsx-Sheet1-OverlappingGene
Genes (75): ABTB3, ADIG, ANK3, ARMH4, CALN1, CAMK2A, CELF2, CLCN3, CLSTN2, COL23A1, COL6A1, CPNE3, CRHR1, DCUN1D2, DGKZ, DLGAP2, DMGDH, EFCAB5, EVL, FMN2, FMNL3, FRAS1, GPM6A, GRM1, GYG2, HMCN2, KCNH1, KRT8, LRP2, LRP5, MAPT, MED15, MGLL, MTHFD1L, MYT1L, NCAPD2, NOL10, NTRK2, PANX1, PCCB, PDE4B, PDLIM3, PDS5B, PEBP4, PELI2, PGS1, PLCH2, PLXNA4, PPP2R2B, PRKAG2, PSD3, PTPRD, PTPRN2, QTMAN, RBMS1, RIMBP2, SF3B1, SIK2, SLC24A4, SLC2A9, SLC4A4, SLC9A8, SMAD2, SND1, SORCS3, STAC2, SYTL2, THOC7, TNIK, TRAF3, TRRAP, TXNDC16, TXNRD3, TYW2, ZMAT1

Column: 12916_2026_5039_MOESM5_ESM.xlsx-sample_information-genotype; 12916_2026_5039_MOESM5_ESM.xlsx-DFOsDEGs-KO; 12916_2026_5039_MOESM5_ESM.xlsx-VFOsDEGs-KO
Genes (11): CALN1, CLCN3, CRHR1, GPM6A, GRM1, MAPT, PCCB, PDE4B, PLCH2, SF3B1, THOC7

Column: 12916_2026_5039_MOESM5_ESM.xlsx-forebrain_development_gene_set-ADCYAP1
Genes (378): ADGRG1, AGTPBP1, AKNA, ALDH1A2, ALDH1A3, ALK, ANXA3, APLP1, APP, AQP1, ARHGAP11B, ARHGAP35, ARL13B, ARPC5, ARX, ASCL1, ASPM, ATAT1, ATF5, ATIC, ATOH1, ATP1A2, ATP1B2, ATP2B4, ATP7A, ATRX, AVPR1A, AVPR2, AXL, B2M, BAD, BAX, BBS2, BBS4, BCAN, BCL11B, BCL2A1, BMERB1, BMP2, BMP4, BMPR1A, BNIP3, BTBD3, BTG2, C12orf57, C21orf91, CASP3, CCDC141, CCDC85C, CCKAR, CDH1, CDH2, CDK5, CDK5R1, CDK5R2, CDK6, CELF1, CEP120, CHD5, CHD7, CHRNB2, CNP, CNTN2, CNTNAP2, COL3A1, CREB1, CRH, CRK, CRKL, CSNK2A2, CTNNB1, CXCL12, CXCR4, DAB1, DAB2IP, DCLK1, DCLK2, DCT, DISC1, DIXDC1, DLC1, DLX1, DLX2, DLX5, DMRTA2, DNAH5, DNAJB1, DOCK7, DPCD, DRAXIN, DRD1, DRD2, DYNC2H1, E2F1, EFHC1, EFNA2, EIF2B3, EIF2B5, ELAVL4, EMX1, EMX2, EPHA5, EPHB2, EPHB3, ERBB4, ETS1, EXT1, EZH1, EZH2, FAT4, FBXO45, FEZ1, FEZF1, FEZF2, FGF10, FGF13, FGF2, FGF8, FGFR2, FLNA, FOXB1, FOXG1, FOXP2, FRS2, FUT1, FYN, GART, GATA2, GBX2, GDF7, GHRH, GHRHR, GLI1, GLI2, GLI3, GNAO1, GNG12, GSC, GSK3B, GSX1, GSX2, H2AX, HAP1, HDAC1, HES1, HES5, HESX1, HIF1A, HOOK3, HPRT1, HSD3B1, HSD3B2, HTR5A, HTR6, HTRA2, ID2, IGF2BP1, INHBA, ISL1, ITGAM, KAT2A, KCNA1, KCNC1, KCNC2, KDM1A, KDM2B, KDM6B, KIF14, KIF1A, KIF5B, KIRREL3, KRAS, LAMB1, LEF1, LHX1, LHX2, LHX3, LHX5, LHX6, LHX8, LMX1A, LRP1, LRP2, LRP8, LRRK2, MAS1, MBOAT7, MCPH1, MDGA1, MDK, METTL14, METTL3, MFSD2A, MKKS, MSX1, MYO1D, NARS1, NCOA1, NDE1, NDEL1, NDNF, NDST1, NEFL, NEUROD1, NEUROD6, NEUROG3, NF1, NF2, NFIB, NHLH2, NIN, NKX2-1, NKX2-6, NME1, NOG, NOTCH1, NOTCH2NLA, NOTCH2NLB, NOTCH2NLC, NPY, NR0B1, NR2E1, NR2F2, NR4A2, NRG1, NRG3, NRGN, NRP1, NRP2, NSUN5, NTRK2, NUMB, NUMBL, OGDH, OLIG2, OPHN1, OTP, OTX1, OTX2, OXTR, P2RY12, PAFAH1B1, PALS1, PAX5, PAX6, PCDH9, PCM1, PEX13, PGAP1, PHACTR1, PHLPP2, PITX1, PITX2, PLCB1, PLXNA3, PLXNA4, POU1F1, POU3F1, POU3F2, POU3F3, POU4F1, PPARGC1A, PPP1R9B, PRKG1, PROP1, PROX1, PSEN1, PTCHD1, PTEN, PTN, PTPRS, RAB3GAP1, RAC3, RAPGEF2, RARA, RARB, RAX, RBPJ, RELN, RFX4, RHOA, ROBO1, ROBO2, RPGRIP1L, RRM1, RTN4, RTN4R, RTN4RL1, RYK, SALL1, SATB2, SCN5A, SCT, SCYL2, SECISBP2, SEMA3A, SEMA5A, SEMA6B, SEMA7A, SETD2, SHANK3, SHH, SIN3A, SIX3, SKI, SLC1A2, SLC2A1, SLC32A1, SLC38A2, SLC4A10, SLC6A3, SLC7A11, SLC8A1, SLC8A3, SLIT1, SLIT2, SMO, SOX1, SOX2, SOX3, SRC, SRD5A1, SRF, SRGAP2, SRGAP2C, SSTR1, SSTR2, SSTR3, SSTR4, STIL, SUN1, SUN2, SZT2, TACC1, TACC2, TACC3, TAL2, TBR1, TBX19, TBX3, TCTN1, TENT2, TH, TMEM108, TMEM14B, TNR, TOP2B, TOX, TRA2B, TRAPPC9, TSC1, TSKU, TTC21B, TTC8, TWSG1, TYRO3, TYROBP, UBA6, UBB, UCHL5, UNCX, UQCRQ, VAX2, WDR62, WNT1, WNT2B, WNT3A, WNT4, WNT5A, WNT7A, WNT7B, XAB2, XRCC1, XRN2, ZDHHC16, ZMIZ1, ZNF335, ZSWIM6
